Paper: PMC4532141
Gene lists read by software from the paper's tables and supplementary files (Rummagene). Names were converted to human gene symbols, whatever the organism studied; row order is not kept.

Column: 13058_2015_619_MOESM3_ESM.pdf-0-AGR2
Genes (20): FUCA2 CST3 CGREF1 CTSD COL12A1 BTD CCN1 FSTL3 CALR CALU FN1 ALB CPA4 CPE EFEMP1 COL18A1 DKK1 ECM1 B2M CLU

Column: 13058_2015_619_MOESM3_ESM.pdf-1-GDF15
Genes (27): LAMB1 MDK IGFBP4 LGALS3BP IFI30 PRDX4 NPC2 LAMB3 IGFBP5 GSN LAMC1 LAMA5 LTBP1 PRSS22 MMP1 MUC5B PCSK1N GNAS INHBB HSPG2 LAMC2 IGFBP2 OLFML3 NUCB2 GGH LAMB2 GRN

Column: 13058_2015_619_MOESM3_ESM.pdf-2-PXDN
Genes (12): SIAE VGF TIMP2 SEMA3C SEMA3B SPINT1 STC2 TFF1 TFF3 RNASET2 SERPINA3 TIMP1

Column: 13058_2015_619_MOESM7_ESM.pdf-0-ADAM9
Genes (21): CD59 ATP6AP1 ATP6AP2 CELSR2 CLIC3 DDR1 APP AREG EPHA2 CLSTN1 APLP2 CRIM1 BCAM DAG1 CLIC1 CD9 CDH1 CADM1 ALCAM EPCAM B4GALT1

Column: 13058_2015_619_MOESM7_ESM.pdf-1-F11R
Genes (23): ITGB1 L1CAM GOLM1 MET HLA-A NRCAM MAN2A1 NRP1 LYPD3 LSR NEO1 ADGRG6 NCAM2 FREM2 GFRA1 NOTCH2 KTN1 LDLR PRSS8 GLG1 PODXL GPC1 GPC4

Column: 13058_2015_619_MOESM7_ESM.pdf-2-PTPRJ
Genes (17): SLC3A2 ST14 PTPRK TGOLN2 ULBP2 PVR SEC22B RTN4 QSOX1 RRBP1 SLC12A2 TMPO NECTIN4 NECTIN2 VAPB VASN SDC4

Column: 13058_2015_619_MOESM2_ESM.pdf-0-FLNA
Genes (21): ACTN1 KRT18 PKM ENO1 FASN ACTN4 TUBB KRT8 EEF2 CFL1 AGRN HSPB1 TUBB4B FLNB ALDOA ACTG1 KRT19 HSPA8 YWHAZ IGFBP5 THBS1

Column: 13058_2015_619_MOESM2_ESM.pdf-1-HSP90AA1
Genes (27): RDX GPI TUBA1B HSPA1A QSOX1 BASP1 AHNAK TFF1 PXDN PLEC STC2 HSP90AB1 GDI2 IGFBP2 HNRNPA2B1 CLSTN1 PPIA CLU TUBB3 VCP TPI1 UGDH PTPRF TUBA1C LMNA TRIM28 IQGAP1

Column: 13058_2015_619_MOESM2_ESM.pdf-2-TPM4
Genes (27): CPE APP G6PD HNRNPK IGFBP4 CST3 LTBP1 TKT DPP3 NRCAM PRDX1 ACTR3 MARCKS PEBP1 EEF1A1 NME1 SEMA3C ALCAM SPTAN1 ATIC CELSR2 YWHAB STIP1 UBA1 YWHAE NME2 PFN1

Column: 13058_2015_619_MOESM2_ESM.pdf-3-P4HB
Genes (27): HSPA4 HDGF NPEPPS LDHA GDI1 PRDX6 SFN PTPRK EEF1A2 TAGLN2 PGK1 LSR FBP1 NHERF1 COL12A1 CDH1 CTTN CALR HSPA5 CORO1B EFEMP1 CLTC YBX1 YWHAQ UBA52 HMGB1 ST14

Column: 13058_2015_619_MOESM2_ESM.pdf-4-S100A11
Genes (27): NPM1 TIMP1 TPT1 SPINT1 SULF2 FREM2 NUCB1 EZR SYNCRIP PRKCSH PPA1 CTSD ALB DKK1 PRDX2 ACLY PSME1 CTNNA1 GSN NRP1 GLG1 BCAM APLP2 GSTM3 EEF1G YWHAG SH3BGRL

Column: 13058_2015_619_MOESM2_ESM.pdf-5-LYPD3
Genes (27): LMNB1 TPM3 GFRA1 LXN B2M TPM1 PGAM1 PARK7 AARS1 VCL XRCC5 HNRNPA1 CA2 CBX3 KRT1 TFF3 SFPQ CALM1 PGD ALDOC BLVRB TUBB6 CLIC1 AMOTL1 EPS15L1 CAP1 NEO1

Column: 13058_2015_619_MOESM2_ESM.pdf-6-PABPC1
Genes (27): PSAP YWHAH GGH HNRNPL HSPH1 MARCKSL1 FUBP1 RPLP2 LAP3 BAG3 MYL6 DAG1 KPNB1 PSMA5 EEF1B2 MDH1 TPD52L2 RAD23B VASP SDF4 HNRNPD SDC4 PCBP1 PTBP1 LASP1 GPC1 SOD1

Column: 13058_2015_619_MOESM2_ESM.pdf-7-GDF15
Genes (27): TARS1 HNRNPAB HNRNPH1 NUCB2 CGREF1 PSMA1 SET PA2G4 DBNL KRT10 GLO1 GAA LAMA5 SLC3A2 CAPZB EEF1D RNH1 ENO2 SPTBN1 PLOD3 DDR1 HMGB2 PSMA4 FUS CDC37 RBMX MDK

Column: 13058_2015_619_MOESM2_ESM.pdf-8-CAPZA1
Genes (27): OTUB1 TXN EPPK1 CSRP1 SERBP1 MIF RPL5 KRT9 CSE1L DNPEP GAPDH TPD52 RNPEP LGALS3 YBX3 HMGB3 CYRIB FKBP4 PSMB1 SND1 PRDX5 PDAP1 GRN EPHB4 HNRNPF GOT1 HSPG2

Column: 13058_2015_619_MOESM2_ESM.pdf-9-PNP
Genes (27): HNRNPU COL18A1 CCT8 PCBP2 PREX1 HNRNPDL EIF5A PDIA3 UBE2N HMGN1 PDIA6 KRT2 CADM1 UBE2L3 PSMA2 CUTA ARPC3 JPT1 SF3B3 PPP2R1A RPL12 ILF3 PPP1CA MYL12A DNASE2 MDH2 BTD

Column: 13058_2015_619_MOESM2_ESM.pdf-10-UBE2V1
Genes (27): EPCAM HEXB RNASET2 WDR1 DBI RBBP4 CBX1 PSMA7 NOTCH2 CNBP NUMA1 LRRFIP1 FTH1 PSME2 S100A13 CAPRIN1 CD59 L1CAM ARHGDIA TFG PTPA EWSR1 NUCLEOLIN HSP90B1 F11R LAMC1 HPRT1

Column: 13058_2015_619_MOESM2_ESM.pdf-11-PCSK1N
Genes (27): ME1 CSTB RPS12 SERPINA3 ACTR2 PCNA RANBP1 PPIB ISOC1 MAN2A1 TALDO1 PDCD6IP KHSRP HNRNPA3 CMPK1 KYNU ACAT2 SSB AHCY EPRS1 XRCC6 ATP6AP1 PDCD5 EIF4A1 VASN CLIC3 PDIA4

Column: 13058_2015_619_MOESM2_ESM.pdf-12-AP2A1
Genes (27): PPP3CA NECTIN4 CCT3 RAD23A SEC23B LGALS3BP GM2A INHBB ENSA HEBP2 NAXE ARPC5 DSTN B4GALT1 NASP ILF2 SIAE RBM8A SEC23A AREG NCAM2 HINT1 DYNC1I2 RBBP7 PCMT1 AP1B1 CCT5

Column: 13058_2015_619_MOESM2_ESM.pdf-13-PAFAH1B3
Genes (27): DUT CNDP2 AP2B1 PSMC3 APEX1 TAF15 GSS SUMO2 SLC12A2 DCTPP1 USP14 LTA4H EIF4B PSMB6 NACA COPG1 TIMP2 ZYX ZNF185 CAPZA2 PLS1 RPLP1 PAFAH1B2 USP5 COPB2 RPSA ATP6AP2

Column: 13058_2015_619_MOESM2_ESM.pdf-14-SERPINB6
Genes (26): COPB1 IDH1 NPC2 PSMB2 GNS CAST NONO TMPO CRIM1 PGM2 CRIP2 UBE2I NAMPT STARD10 DDX39B STMN1 ERH LGALS1 RRBP1 PPT1 SNRPD2 NUTF2 ELOC TCEAL3 EIF4H ACP1

Column: 13058_2015_619_MOESM2_ESM.pdf-15-PTPRG
Genes (27): HYOU1 PAICS PRSS22 RACK1 FSTL3 PLOD2 GOLM1 NECTIN2 AGR2 PPL TUBA4A GPC4 ERO1A SERPINH1 KTN1 CLTB DBN1 CORO1C TXNDC5 CALU ERP29 LAMC2 GANAB VGF CNPY2 ANXA2 PRDX4

Column: 13058_2015_619_MOESM2_ESM.pdf-16-KRT81
Genes (27): PRSS8 IDS SEC22B LAMB1 COPE TXNL1 HSPE1 LRPAP1 ECM1 OLFML3 ERP44 PSMD2 PVR HEXA FKBP2 KIF5B S100A10 IDI1 LAD1 WARS1 RCN2 FN1 ADAM9 TXNRD1 TFPI HK1 RTN4

Column: 13058_2015_619_MOESM2_ESM.pdf-17-HMGA1
Genes (27): BID TGOLN2 MYH9 TMOD3 SPAG9 TXNDC12 CRKL DDT CYCS SKP1 FKBP3 PSMA6 KARS1 GRB2 ARCN1 MET SEC24C ADGRG6 PTPRJ SH3BGRL3 PPIC SYTL2 PPP2CA OGFR CTSA S100A16 CCN1

Column: 13058_2015_619_MOESM2_ESM.pdf-18-S100P
Genes (27): HNRNPH3 MCFD2 FUCA1 HARS1 COX6B1 CEMIP SUB1 ULBP2 EPHA2 IFI30 ANP32A CTSL RPLP0 PPM1G PODXL LPP LGMN MAPRE1 FUCA2 HLA-A CHMP4B BCAS1 SEMA3B SIL1 DNAJB11 MUC5B LDLR

Column: 13058_2015_619_MOESM2_ESM.pdf-19-NUCKS1
Genes (26): TBCA BLVRA CAND1 EPHA4 DENR GGCT CRABP2 PDXK NIBAN2 GIPC1 GMFB JUP ANP32B S100A14 CD9 EDF1 PPP1R14B VPS35 LAMB2 NAP1L4 VBP1 GNAS CCT6A ST13 MMP1 GNB1

Column: 13058_2015_619_MOESM2_ESM.pdf-20-KRT17
Genes (27): FHL2 PTGES3 EIF2S2 ISG15 EIF3G PSMC1 PLIN3 CCT2 NUDC EFHD2 TCP1 CPA4 COTL1 CCT7 CCT4 PSMC6 PSMC2 UBQLN1 CDV3 EIF3A LAMB3 OLA1 ARPC1B TNPO1 PDLIM7 EIF3B ERBB2

Column: 13058_2015_619_MOESM2_ESM.pdf-21-NAP1L1
Genes (27): VAT1 SGTA STAT1 NRBP1 EIF4G1 PXN CACYBP VAPB RNF114 ITGB1 AHSA1 YARS1 RAN AIMP1 XPO1 PSME3 TMSB4X ABRACL HSPD1 DDX6 BOLA2 PAK2 GLRX3 CNN2 PSMB5 EIF6 EIF2S1

Column: 13058_2015_619_MOESM2_ESM.pdf-22-UFM1
Genes (5): ARPC5L SRM RARS1 TLN1 SERPINB1

Column: 13058_2015_619_MOESM4_ESM.pdf-0-Unnamed_0
Genes (19): CDH1 APP CLIC3 CLIC1 ADAM9 B4GALT1 AREG ALCAM DAG1 BCAM CELSR2 CLSTN1 ATP6AP2 CD9 APLP2 CADM1 CD59 ATP6AP1 CRIM1

Column: 13058_2015_619_MOESM4_ESM.pdf-1-DDR1
Genes (27): NCAM2 MAN2A1 GOLM1 LDLR NRCAM LSR EPHA4 ADGRG6 FREM2 GPC4 EPHA2 GFRA1 NEO1 F11R GLG1 EPCAM KTN1 HLA-A PODXL LYPD3 NRP1 L1CAM GPC1 NOTCH2 MET EPHB4 ITGB1

Column: 13058_2015_619_MOESM4_ESM.pdf-2-PRSS8
Genes (20): RTN4 PTPRK VASN SLC12A2 RRBP1 ST14 PTPRF PTPRG SEC22B QSOX1 ULBP2 PVR NECTIN4 NECTIN2 SLC3A2 VAPB PTPRJ SDC4 TGOLN2 TMPO
